Paper: PMC11473658
Source: Rummagene, which extracts columns of genes from supplementary tables. Genes are given as human symbols even where the study used another organism, and not in the table's order.

Column: 41421_2024_730_MOESM1_ESM.pdf-0-Protein
Genes (13): GFAP, CSPG4, GAPDH, MOG, CDK8, MBP, MED23, RB1CC1, MED16, MED4, OLIG2, TBP, CNP
